Gene lists read by software from the paper's tables and supplementary files (Rummagene). Names were converted to human gene symbols, whatever the organism studied; row order is not kept.

Genes (28): ASB2 AIM2 AKT3 CD70 CYP27A1 CCR2 BTN2A2 ACADM AIF1 ASGR2 CD22 IL17A ACP5 ADAM28 ABHD3 ABAT ACTN4 CBX6 ACAP1 CREB5 ABCD1 AICDA B3GAT1 GIPR ADRM1 CCL3L1 ADAMTS3 ATM
Column: Table_1.xlsx-Table_S1-Unnamed_1
Caption: were obtained for innate and adaptive immune scores. These gene sets are shown in **Supplementary Tables S1–S3**  Click here for additional data file

Genes (27): APOL3 CPA3 DAB2 CASP3 CDK5R1 AXL CFP CD180 CD101 CYBB TBX21 CCNA2 IL17RA DDX55 AQP9 AHSA1 ADAM12 CDA CCL1 AHCYL1 AHNAK SMCO4 BIRC3 CD72 CSRP2 C1QC CD14
Column: Table_1.xlsx-Table_S1-Unnamed_2
Caption: were obtained for innate and adaptive immune scores. These gene sets are shown in **Supplementary Tables S1–S3**  Click here for additional data file

Genes (27): DDX17 BTN3A2 C5orf15 CCL14 CAPG CASQ1 BRIP1 C2CD4A NIBAN3 ADCY9 ALDH1A2 CLEC5A IRAG2 ADAM8 CD79B BST2 CD2 CMA1 ASGR1 ARHGAP10 CDKN3 DAPK1 C1GALT1C1 PDCD1 DYRK2 CD109 CHST15
Column: Table_1.xlsx-Table_S1-Unnamed_3
Caption: were obtained for innate and adaptive immune scores. These gene sets are shown in **Supplementary Tables S1–S3**  Click here for additional data file

Genes (28): CDHR1 HIGD1A AQP3 CCL3L3 BCL6 C2CD4B F13A1 DLC1 CD1D FCRL1 CTSG CD86 RPL37A FOSB CLCN5 CD300E ATP10D S100A12 CCT6B CCL20 BLK CDH2 FOXP3 CCL23 C1orf54 AHCYL2 ALDH3A2 CNPY3
Column: Table_1.xlsx-Table_S1-Unnamed_4
Caption: were obtained for innate and adaptive immune scores. These gene sets are shown in **Supplementary Tables S1–S3**  Click here for additional data file

Genes (28): DARS1 CD207 ITGA4 CD200 CA2 C3AR1 RRP12 UPK3A CNPY4 CCL26 NOTCH3 CD19 DCAF12 ALCAM APOBEC3A CCL4 CRTAM FCER1G ARHGAP15 FCRL3 ENPP1 CD37 DNAJC12 IDH3A CXCR4 PGGHG CARD8 ALDH9A1
Column: Table_1.xlsx-Table_S1-Unnamed_5
Caption: were obtained for innate and adaptive immune scores. These gene sets are shown in **Supplementary Tables S1–S3**  Click here for additional data file

Genes (28): CPM CD300LB CD83 DRC2 CASP5 B3GALNT1 ALOX15 GPR183 CSF2RA CCR5 DOCK9 CCL5 L1CAM IL3RA MS4A1 CCL18 DUSP6 ACTG1 AKR7A3 CD302 FCGR3B CREB1 BMI1 FCGR2A FCRL5 CD3D FCER1A DYNLL1
Column: Table_1.xlsx-Table_S1-Unnamed_6
Caption: were obtained for innate and adaptive immune scores. These gene sets are shown in **Supplementary Tables S1–S3**  Click here for additional data file

Genes (28): CRTC2 AMT CD209 ANXA5 FGF7 NR4A3 TNFRSF17 FCN1 GNAI1 CD84 EXOSC9 CNR1 GPR137B ATP5F1B FCRL4 CCNB1 CEACAM3 MAGED1 CTSZ LIPA BBS12 BZW2 MMP25 CD3E GPRC5C FCRLA CD160 FCGR2B
Column: Table_1.xlsx-Table_S1-Unnamed_7
Caption: were obtained for innate and adaptive immune scores. These gene sets are shown in **Supplementary Tables S1–S3**  Click here for additional data file

Genes (26): CD33 CD3G LRP1 CD63 FTL HDAC9 ATP6V1B2 ST3GAL6 CNR2 FKBP4 IL17C HAL FGF2 EZH2 NUCB2 CD55 MYC CCR7 BST1 GRIN1 FCGR3A CRTC3 ARL1 CXCL1 ATP5MG LAMP3
Column: Table_1.xlsx-Table_S1-Unnamed_8
Caption: were obtained for innate and adaptive immune scores. These gene sets are shown in **Supplementary Tables S1–S3**  Click here for additional data file

Genes (28): OFD1 RUNX2 GDE1 NRP2 CD151 EIF1 CYTH1 GNG7 GPR18 CD69 ATIC CD36 FERMT3 GLUD1 IL17F CSF2 HLA-E HLA-DQA1 DEPDC5 CFLAR HSPA6 DUSP2 HDGFL2 COL4A1 LRRC42 CFL1 INKA2 ATP6V1A
Column: Table_1.xlsx-Table_S1-Unnamed_9
Caption: were obtained for innate and adaptive immune scores. These gene sets are shown in **Supplementary Tables S1–S3**  Click here for additional data file

Genes (28): CMKLR1 MARCO ITGA9 ESCO2 CD8A GPSM3 CYLD CDK5 ATP5F1A OSBPL1A DAXX IL17RC CEBPA IL34 HVCN1 PDE6C CD47 PORCN EIF4A1 KLRC1 GM2A BCL2L1 FFAR2 OGT KRT86 DAZAP2 MICAL3 SORL1
Column: Table_1.xlsx-Table_S1-Unnamed_10
Caption: were obtained for innate and adaptive immune scores. These gene sets are shown in **Supplementary Tables S1–S3**  Click here for additional data file

Genes (28): ADA2 SPIB FPR1 GUSB MMP12 C1QB IL10RB MLST8 ETS1 CD48 DGKH NCOA4 CAPZA1 FUT4 MAK SOX5 PSMC4 RUBCN PKD2L2 CTBS ELMO2 PDIA4 IL17RE PDE4B CETN3 RNASE3 IL18BP DAPP1
Column: Table_1.xlsx-Table_S1-Unnamed_11
Caption: were obtained for innate and adaptive immune scores. These gene sets are shown in **Supplementary Tables S1–S3**  Click here for additional data file

Genes (27): EXO1 LILRA5 HLA-DOB GPR65 KLRF1 FPR2 CXCR1 IL4R CLEC10A STAT5A FCRL6 IL23A NEFL IL1RN DLL4 FYN MNDA SNURF SERTAD2 UPP1 PHLDA1 NCF1 ICAM2 CD52 S100A4 CSE1L ELMOD3
Column: Table_1.xlsx-Table_S1-Unnamed_12
Caption: were obtained for innate and adaptive immune scores. These gene sets are shown in **Supplementary Tables S1–S3**  Click here for additional data file

Genes (26): DPYD IL21R FLT3LG ILDR1 FRAT2 CLEC4A ENTPD5 ITGAL HIVEP2 MRC1 PLA2G4A SPCS3 SIRPA STEAP4 STAT5B NOL11 IL5RA LGALS1 CD53 EXOC6 GLIPR1 RDX PDGFRL SIGLEC8 GEMIN6 IL32
Column: Table_1.xlsx-Table_S1-Unnamed_13
Caption: were obtained for innate and adaptive immune scores. These gene sets are shown in **Supplementary Tables S1–S3**  Click here for additional data file

Genes (28): RAB27B CSF1R MS4A6A LONRF3 TMED2 MAPK7 MARCKSL1 GZMM MGAM PTGS1 NTRK1 ITGAM PNOC P2RY10 ERBB3 GNLY CCNA1 RRAGD TLR9 IARS1 METTL21A GPR27 GSS SLC6A4 KIR2DS1 LAMP2 P2RY14 CD59
Column: Table_1.xlsx-Table_S1-Unnamed_14
Caption: were obtained for innate and adaptive immune scores. These gene sets are shown in **Supplementary Tables S1–S3**  Click here for additional data file

Genes (27): GPT2 TOGARAM2 C5AR2 ITK ENG IFITM2 REPS1 FCRL2 SP100 F11R MBP RARA RBMS3 KLHL7 PARVG PTGS2 HAPLN3 KIR2DS2 PELO CTSS BTNL8 CEACAM8 DACH1 TACSTD2 LILRB5 CD6 SH2D6
Column: Table_1.xlsx-Table_S1-Unnamed_15
Caption: were obtained for innate and adaptive immune scores. These gene sets are shown in **Supplementary Tables S1–S3**  Click here for additional data file

Genes (26): KLRG1 KRT80 EGR3 KIF11 INPP5F CXCR2 DAPK2 RNF125 NOS2 KIR2DS5 FCAR BACH2 ITGB1 RNF128 TXNIP HLA-DMB MMP15 SYNM CD68 CLIC2 PLEK TNIP2 RNASE2 GZMA PSAP SCG2
Column: Table_1.xlsx-Table_S1-Unnamed_16
Caption: were obtained for innate and adaptive immune scores. These gene sets are shown in **Supplementary Tables S1–S3**  Click here for additional data file

Genes (26): HLA-DPA1 CD7 GZMH HSPA4 ABCA1 PNPLA6 CYRIA TMPRSS3 STAP1 SRA1 PILRA KNTC1 COX7A2L TNFRSF10C ITGB2 CAVIN2 MS4A2 RAB38 CR2 PRSS23 ADGRE3 PTGER2 LAMC1 SIGLEC1 IGF1 DPP4
Column: Table_1.xlsx-Table_S1-Unnamed_17
Caption: were obtained for innate and adaptive immune scores. These gene sets are shown in **Supplementary Tables S1–S3**  Click here for additional data file

Genes (23): ABCB1 TCL1A CD96 LCORL CREB3L4 NUF2 LRRC32 TAGAP PTGIR ITGA2B TNFRSF11A KLF5 BASP1 PTGES2 FASLG GATA3 TMBIM6 HSPB6 PLAU GZMK HLA-DPB1 TNFRSF6B SIGLEC14
Column: Table_1.xlsx-Table_S1-Unnamed_18
Caption: were obtained for innate and adaptive immune scores. These gene sets are shown in **Supplementary Tables S1–S3**  Click here for additional data file

Genes (23): PQBP1 TREM1 MC5R LMNB1 CSF3R IFI16 IGSF6 SIGLEC6 CFHR3 IL2RB AKNA BIRC5 TOX4 FCGR1A ISM2 S100A8 PRC1 GABARAP ZCCHC2 LSP1 CSF1 ADAMTS12 ST8SIA4
Column: Table_1.xlsx-Table_S1-Unnamed_19
Caption: were obtained for innate and adaptive immune scores. These gene sets are shown in **Supplementary Tables S1–S3**  Click here for additional data file

Genes (21): TREML1 LCK TAL1 CDC25C ARHGAP25 HK3 UBA52 CSNK2A2 PSAT1 S100A9 SLC18A2 FN1 ANK1 STAB1 MICA TEX264 ITIH2 LIME1 CHRM3 GPX1 NDUFB9
Column: Table_1.xlsx-Table_S1-Unnamed_20
Caption: were obtained for innate and adaptive immune scores. These gene sets are shown in **Supplementary Tables S1–S3**  Click here for additional data file

Genes (20): NCAM1 AMPD2 RGS1 FSTL1 CDC7 MPL KDM4C VNN1 PKM IKZF1 KRT23 CLEC7A CCL21 LTK ULBP1 TFEC CSTA MPZL1 ANKRD22 RHOA
Column: Table_1.xlsx-Table_S1-Unnamed_21
Caption: were obtained for innate and adaptive immune scores. These gene sets are shown in **Supplementary Tables S1–S3**  Click here for additional data file

Genes (18): CLTB FABP1 NKG7 COL23A1 KIR2DS4 FES SLC25A37 NFKBIA TIPIN CENPF NCR2 RTKN2 PROK2 CD27 FUCA1 B3GALT2 SFXN3 CSTB
Column: Table_1.xlsx-Table_S1-Unnamed_22
Caption: were obtained for innate and adaptive immune scores. These gene sets are shown in **Supplementary Tables S1–S3**  Click here for additional data file

Genes (18): TPK1 GBP3 COL4A4 CTPS1 C1orf162 SETD7 CXCR6 RALB SAMSN1 NPL TNFSF14 KIRREL3 CAMTA1 FABP5 SIRPG PIK3IP1 CD38 NRP1
Column: Table_1.xlsx-Table_S1-Unnamed_23
Caption: were obtained for innate and adaptive immune scores. These gene sets are shown in **Supplementary Tables S1–S3**  Click here for additional data file

Genes (17): COL5A3 CTSD UQCRB TREML4 PTRH2 PDCD1LG2 FZD2 CCR9 RETNLB GLS2 SELL CLEC17A SMAD4 DHFR SDCBP FADD SIK1
Column: Table_1.xlsx-Table_S1-Unnamed_24
Caption: were obtained for innate and adaptive immune scores. These gene sets are shown in **Supplementary Tables S1–S3**  Click here for additional data file

Genes (17): TIMM13 RNF141 FST GASK1B MFAP3L STX4 PDCD6 GRB2 VNN2 CLEC9A NFATC2IP EVI5 USP9Y CD40 DAB1 TRAT1 TRIB2
Column: Table_1.xlsx-Table_S1-Unnamed_25
Caption: were obtained for innate and adaptive immune scores. These gene sets are shown in **Supplementary Tables S1–S3**  Click here for additional data file

Genes (14): SEC14L1 WIPF1 ZAP70 GSTA4 LST1 PRDX1 DLEU7 GATA2 XPO6 TRADD HNMT PTGDR2 MICB MINPP1
Column: Table_1.xlsx-Table_S1-Unnamed_26
Caption: were obtained for innate and adaptive immune scores. These gene sets are shown in **Supplementary Tables S1–S3**  Click here for additional data file

Genes (13): VIM SLC15A3 GMPR IFT80 HELLS RPS24 CLEC4C RAE1 BCL2 MSRB1 ZCRB1 KIR2DL1 DOC2B
Column: Table_1.xlsx-Table_S1-Unnamed_27
Caption: were obtained for innate and adaptive immune scores. These gene sets are shown in **Supplementary Tables S1–S3**  Click here for additional data file

Genes (11): EMP3 TNFAIP2 RPS7 CD4 HDC CDC5L RAET1E XRCC6 IL26 KIR2DL3 EMP1
Column: Table_1.xlsx-Table_S1-Unnamed_28
Caption: were obtained for innate and adaptive immune scores. These gene sets are shown in **Supplementary Tables S1–S3**  Click here for additional data file

Genes (10): RPS9 KIR3DL1 FGF18 CD300LF UBD NME8 F12 HEY1 LAIR2 SIGLEC7
Column: Table_1.xlsx-Table_S1-Unnamed_29
Caption: were obtained for innate and adaptive immune scores. These gene sets are shown in **Supplementary Tables S1–S3**  Click here for additional data file

Genes (9): ACTR3 KIR3DL2 FRMD4A FUT5 SIGLEC9 DBNL ABTB1 FURIN HOXA1
Column: Table_1.xlsx-Table_S1-Unnamed_30
Caption: were obtained for innate and adaptive immune scores. These gene sets are shown in **Supplementary Tables S1–S3**  Click here for additional data file

Genes (9): GAB3 FZR1 HS2ST1 CCL13 RAB1A CRYBB1 TYRO3 NCR1 KLHL21
Column: Table_1.xlsx-Table_S1-Unnamed_31
Caption: were obtained for innate and adaptive immune scores. These gene sets are shown in **Supplementary Tables S1–S3**  Click here for additional data file

Genes (7): PHRF1 SLA HS3ST1 FOSL1 CHST12 HRH1 GATM
Column: Table_1.xlsx-Table_S1-Unnamed_32
Caption: were obtained for innate and adaptive immune scores. These gene sets are shown in **Supplementary Tables S1–S3**  Click here for additional data file

Genes (7): IGFBP5 HLA-DQA2 BCL11B CLIC3 WNT5B GFPT2 TSLP
Column: Table_1.xlsx-Table_S1-Unnamed_33
Caption: were obtained for innate and adaptive immune scores. These gene sets are shown in **Supplementary Tables S1–S3**  Click here for additional data file

Genes (6): GPR25 SIGLEC5 SLC7A7 CDH3 KANK2 IVNS1ABP
Column: Table_1.xlsx-Table_S1-Unnamed_34
Caption: were obtained for innate and adaptive immune scores. These gene sets are shown in **Supplementary Tables S1–S3**  Click here for additional data file

Genes (6): KIR2DL2 MYL6B SPP1 LDB3 SLAMF9 GREM2
Column: Table_1.xlsx-Table_S1-Unnamed_35
Caption: were obtained for innate and adaptive immune scores. These gene sets are shown in **Supplementary Tables S1–S3**  Click here for additional data file

Genes (9): ABT1 AKT3 APBB2 AQP3 FOXP3 BCL11B IL17A ANP32B ADCY1
Column: Table_1.xlsx-Table_S2-Unnamed_1
Caption: were obtained for innate and adaptive immune scores. These gene sets are shown in **Supplementary Tables S1–S3**  Click here for additional data file

Genes (7): IL17RA ATF7IP APOD TLE5 CD2 ASF1A AHI1
Column: Table_1.xlsx-Table_S2-Unnamed_2
Caption: were obtained for innate and adaptive immune scores. These gene sets are shown in **Supplementary Tables S1–S3**  Click here for additional data file

Genes (8): ATF2 ATP9A CCR2 ATM CD28 ANK1 APBA2 RORC
Column: Table_1.xlsx-Table_S2-Unnamed_3
Caption: were obtained for innate and adaptive immune scores. These gene sets are shown in **Supplementary Tables S1–S3**  Click here for additional data file

Genes (7): CASP8 BIRC5 CD3D DDX17 ARHGAP8 BATF BST2
Column: Table_1.xlsx-Table_S2-Unnamed_4
Caption: were obtained for innate and adaptive immune scores. These gene sets are shown in **Supplementary Tables S1–S3**  Click here for additional data file

Genes (6): EWSR1 CDC25C CDC14A CD3E BORA BTG3
Column: Table_1.xlsx-Table_S2-Unnamed_5
Caption: were obtained for innate and adaptive immune scores. These gene sets are shown in **Supplementary Tables S1–S3**  Click here for additional data file

Genes (7): CD3G CDC7 TMEM259 CCL4 FLI1 CD28 CEP68
Column: Table_1.xlsx-Table_S2-Unnamed_6
Caption: were obtained for innate and adaptive immune scores. These gene sets are shown in **Supplementary Tables S1–S3**  Click here for additional data file

Genes (7): CD38 DDX50 HAUS3 GDPD5 CD6 CENPF IFT38
Column: Table_1.xlsx-Table_S2-Unnamed_7
Caption: were obtained for innate and adaptive immune scores. These gene sets are shown in **Supplementary Tables S1–S3**  Click here for additional data file

Genes (7): CAMLG CXCR6 FAM111A CD70 CREBZF CD96 LTK
Column: Table_1.xlsx-Table_S2-Unnamed_8
Caption: were obtained for innate and adaptive immune scores. These gene sets are shown in **Supplementary Tables S1–S3**  Click here for additional data file

Genes (6): GIMAP5 MEFV FRYL DHFR CYLD CD8A
Column: Table_1.xlsx-Table_S2-Unnamed_9
Caption: were obtained for innate and adaptive immune scores. These gene sets are shown in **Supplementary Tables S1–S3**  Click here for additional data file

Genes (7): NFATC4 DOCK9 CSF2 ITM2A GOLGA8A CD8B EVI5
Column: Table_1.xlsx-Table_S2-Unnamed_10
Caption: were obtained for innate and adaptive immune scores. These gene sets are shown in **Supplementary Tables S1–S3**  Click here for additional data file

Genes (5): GATA3 LCK CTLA4 CDKN2AIP ICOS
Column: Table_1.xlsx-Table_S2-Unnamed_11
Caption: were obtained for innate and adaptive immune scores. These gene sets are shown in **Supplementary Tables S1–S3**  Click here for additional data file

Genes (7): DNAJB1 NCALD GSTA4 ITM2A FOXP1 DGKI TBC1D5
Column: Table_1.xlsx-Table_S2-Unnamed_12
Caption: were obtained for innate and adaptive immune scores. These gene sets are shown in **Supplementary Tables S1–S3**  Click here for additional data file

Genes (7): DOK5 FLT3LG HELLS TBCD PRKCQ LRBA FYB1
Column: Table_1.xlsx-Table_S2-Unnamed_13
Caption: were obtained for innate and adaptive immune scores. These gene sets are shown in **Supplementary Tables S1–S3**  Click here for additional data file

Genes (7): HNRNPH1 TRA IL26 GADD45A NAP1L4 DPP4 SH2D1A
Column: Table_1.xlsx-Table_S2-Unnamed_14
Caption: were obtained for innate and adaptive immune scores. These gene sets are shown in **Supplementary Tables S1–S3**  Click here for additional data file

Paper: PMC9751405 (part 1 of 2)
